Paper: PMC9575749
Gene lists read by software from the paper's tables and supplementary files (Rummagene). Names were converted to human gene symbols, whatever the organism studied; row order is not kept.

Column: medi-101-e30982.nxml--Gene
Caption: prognostic signature was established via LASSO Cox regression using the expression data of the **1**  Coefficient of 7-gene signatureSHC1PRKCDVEGFCRPS6KA1CATCDC25CGPI
Genes (7): CAT, CDC25C, GPI, PRKCD, RPS6KA1, SHC1, VEGFC
